Paper: PMC12901421
Gene lists read by software from the paper's tables and supplementary files (Rummagene). Names were converted to human gene symbols, whatever the organism studied; row order is not kept.

Column: fimmu-17-1714022.nxml-Table_1-Antigen_ligand_recognized
Genes (7): CD38, ERBB2, NCAM1, CD276, CD69, SELL, LAMP1
